Paper: PMC10579699 (part 2 of 4)
Source: Rummagene, which extracts columns of genes from supplementary tables. Genes are given as human symbols even where the study used another organism, and not in the table's order.

Column: JEM_20230707_TableS5.xlsx-Plasma_Cells-Plasma_Cells
Genes (371): FNDC3B NOL7 OSTC ST6GALNAC4 TMED3 MORF4L2 MAN1B1 UTP3 DERL3 ARMCX3 SRM COMMD3 TCF3 IGF1 EAF2 SPTBN1 GPR155 EDEM2 SRP54 CREB3L2 BOLA2B PDIA5 CD79A RAPGEF2 PREB CYTIP SSPN REXO2 DNAJC3 PIM2 HOOK1 SLC16A1 POU2AF1 HYOU1 POLR3G SEL1L3 UAP1 TMEM214 UBALD2 JCHAIN CD320 KDELR1 AAAS TRAM2 TCF4 NUGGC BIRC3 SLC38A5 BORA SRPRA ANKRD28 TMED2 SDF2L1 PMM2 CXXC5 UBE2J1 GNL3 RASGRP3 MED8 MBD4 ARSA MAGED2 HSH2D SIL1 EPRS1 DDOST COMTD1 ORMDL3 TMED9 ZNF532 HID1 RAB30 LMAN2 NUAK2 CKAP4 UBE2G1 PARP2 FTSJ1 NPM3 CD160 SLC1A4 PEMT CREB3 ASNS RRBP1 TSPAN13 GMDS ARFGAP3 SPATS2 SEC22B HERPUD1 CHST15 HSD11B1L KDELR2 IRAK1 PEX3 MIA3 PGRMC2 BLNK PRKD2 CDKN2C TPST2 SPCS3 OGFOD3 SPCS2 PRMT5 TRIB1 BEX1 ENTPD6 TM9SF1 SEC61B ARL1 SSR4 GOLGA3 KIF22 UBE2O YIPF3 FUT8 MAGED1 ITGA8 HM13 TXNDC11 CLIC4 TSLIG3A TMEM39A RPL22L1 SEC24D BANK1 SDC1 ERO1B CCDC112 SEC11C NME4 SLC39A14 COPG1 BASP1 KIAA0040 EDF1 SLC1A5 TENT5C P2RY10 SLC38A10 IFT20 SEC13 LSM5 ALG5 SEC61G SCFD1 ATP8B2 OGT MYDGF MCEE CHPF2 BTLA TBL2 CCR10 IVD ZNF296 CENPM BRPF3 GFUS BTBD3 GMPPB EIF2AK3 IMPDH1 TMEM263 MAD2L2 IRF4 YIF1A ITM2C ANTKMT ALDH18A1 SP140 HSPA13 SUB1 DUSP5 TERB1 AGA STT3A MYL6B MAN1A1 TGM4 SFXN2 SRP68 FAM3C PAIP1 ERGIC3 ARID3A MPC1 SESN1 RCN1 SEC61A1 CUL7 SLC30A7 CDC16 SSR3 CCND2 SRP72 SEC24A AHCY TMEM70 CD79B PDIA4 GPC1 CD19 HSD17B8 ALG3 MEF2C PDIA6 ALG9 PNOC SLC39A7 SMC2 TECR DPEP1 TXNDC5 SFXN1 NMRK1 MSI2 CNP KPNA5 FCRL5 TBC1D9 ATRAID ZBTB38 PQBP1 SEC62 SLC35B1 ATP6V1C2 ERGIC1 TJP1 IQCB1 SHMT2 PRRC1 PRDM1 TNFRSF17 KANK1 GNE LRRC59 PHGDH RPN2 CLPTM1L GFPT1 CHPF SELENOS HDLBP SLAMF6 NGLY1 CADM1 TP53INP1 TM9SF2 ST6GAL1 TNNI2 DAD1 PDCD5 GLT8D1 PIGK UBA5 SEC63 PMS1 MOGS BTN3A2 ICAM2 USP6NL RALGPS2 MAGT1 KAT6B RPN1 NIBAN1 TPD52 STX5 IKZF3 FKBP14 GRK5 MLEC MRPL2 TAGAP IQUB CBX7 SYVN1 ERLEC1 ATG101 ITFG1 ATF5 MRE11 OXCT1 GLCCI1 ZNF215 PGM3 CRELD2 MZB1 SPCS1 PYCR1 SLC39A4 KCNA3 FBH1 DNAJB9 LAX1 TUBB2B CASP3 TMF1 EDEM3 FICD B4GALT3 DERL1 SRPRB SLC5A3 SLC35C1 DAPP1 SLC7A5 DIPK1A NAGA MRPS34 ZNRD2 NFXL1 ITPR2 MANF FKBP11 EDEM1 ZBTB2 SRA1 DENND5B GLG1 GORASP2 KCNK6 PLCG2 MANEA TMEM59 MRPS24 CHST2 PPP3CC ERGIC2 DNAJC9 TMED4 IGLL5 PRDX4 AQP3 SEL1L SLC16A6 PARP1 TMED10 CNPY2 STRBP UCHL1 TMCC3 WBP1 SLC50A1 GAB1 FKBP2 MBNL2 SMARCAL1 CALU RABAC1 PAGR1 ATG4A ATOSA NARS2 LARP1B GMPPA EI24 CHID1 BHLHA15 ACAT1 RBM33 FNDC3A MYBL2 ZNF664 LMAN1 HCFC2 XBP1 DNAJB11

Column: JEM_20230707_TableS5.xlsx-Secretory_Epithelial-Secretory_Epithelial
Genes (1479): INHBB FCGBP USP22 CES1 ACSS2 MESP2 PARD3 NUDCD1 TMEM254 NEK10 KLHDC2 ZNRD2 KIF27 CREB3 LMO7 CDKL2 ZFYVE9 ERBB2 PKP2 IRX3 FHIP2B TNFRSF10A PDIA5 NTN4 KIF21A SYBU ECHDC3 SSX2IP BCAR1 QSOX1 F2RL1 ARFGAP1 CFTR PHKG2 EGR2 SACK1G MLPH SULF1 ACYP2 CASP6 SLC52A2 COQ9 EDN1 PAN2 SCGB3A1 CAPNS2 CRACDL TSPAN19 AKTIP RASEF GABRP SLC44A3 PLEKHA5 MAGED2 NR2F6 GAREM1 FKRP YES1 RAB3IP GPC4 RDH14 EPB41L5 PCDH20 KANSL1L DAGLA BMP5 ZC2HC1A KRT18 SLC35F5 MZF1 MCF2L GATA6 ZMYM3 NPDC1 ZFP30 EYA2 RAB25 PAPSS2 PRSS23 SLC25A29 SMPD3 OSBPL1A NENF TSLIG3A EPHA2 MECOM ARRDC3 PACSIN3 RGL3 TMEM54 NECTIN4 MRPL58 BCKDHB EPHX1 SPRED2 ERLIN2 TSTD1 ZNF354A C3 RPGR IRX2 DTX4 TNK1 SFXN2 MAOA SACK1E SYNE2 FGFR2 IL1R1 MAGED1 SLC35A2 SEMA4B TSC2 LSR OVOL1 DPP4 SLC22A3 MAL2 RABL2B AAGAB CCHCR1 METTL3 ENPP3 FGF12 TTC39A RIN2 FUOM TPBG CFL2 SYNPO PLEKHG5 SLC4A4 ANPEP RREB1 MAP3K13 DGAT1 LARS2 RNASEL WDSUB1 CACNB3 ENTPD7 APPL2 ZCCHC14 LRRC1 CDON FRY IFT74 POR NARS2 CHCHD10 FBXL6 NHSL1 IGFBP3 MTARC2 TTC6 CNKSR1 COPB1 TRIP11 CKAP4 PSCA DDT PATJ PPP1R1A LZTS2 MAGI3 ABCA5 EPCAM BCR SEMA3E WNT5B BMPR1B TMEM8B EPB41L1 FBLIM1 PADI2 SLC25A10 DHX32 DSP CAPS NIBAN2 LURAP1L STAM PLK2 CEACAM6 BEX4 SDSL ADRB1 DBT TMTC4 PIGG STAM2 RRBP1 ID4 ZNF512B DHRS9 FGFR3 ITGB5 MEX3A ODF2L PIR DHRS3 MARVELD3 CDR2 SHROOM3 NPNT TMT1A CD55 KRT19 TST TMEM125 SLC45A4 GSN PHLDA2 SOX21 RASD1 CEACAM5 TRIP6 NBL1 ADRA2A LOX TRIM68 IFT81 TRIM2 CNOT12 TGM2 SERPINA3 CLCA1 GFPT1 PDE8B PTRHD1 CNN3 OCLN TFB2M PI3 COBLL1 TMEM39A SELENBP1 SLC39A4 ZKSCAN1 GSTA5 PLA2G3 SLC6A14 CRELD2 TTLL7 IL13RA1 CHMP3 PRR5L CHMP6 CRLS1 MOCS2 GGH STEAP1 MPZL2 EPB41L4A TXNDC17 RAB27B MED16 TACSTD2 ANKRD37 PLEKHJ1 SDK1 GAB1 PPP1R16A C1R CNFN GRAMD2B TPM1 CASD1 WEE1 SIX1 PHOSPHO2 KIF26B PECR AIG1 PWWP2B CDH26 ACVR2A ADAM15 PTK2 NOTCH3 KCNK6 MTA3 OTUD7B SLC33A2 HOMER2 PIPOX ELAPOR1 MYO1B MKLN1 KDELR1 SUN1 UCKL1 CADPS2 MOV10 RIC3 PRDX4 EMID1 HEY1 LAMA5 CLDN4 CMPK2 JAGN1 DNTTIP1 ACSL3 TCAF1 PYM1 ADGRG1 ANKMY2 ARL4A CAPN7 FAXDC2 HSH2D ORC4 PATZ1 BEX3 RAPGEF5 SLC60A1 CIMAP1B GJB4 B4GALT2 HSD17B7 MED24 PLA2G12A CHN2 CMTM4 WWC1 SORBS2 BRMS1L MOCOS OLFML3 PAFAH1B3 KIAA1217 PRRC1 ARHGAP32 FOXQ1 PRRG2 SCUBE2 EFNA1 TNFAIP1 PTGR1 ARHGAP5 VPS13D TP53I11 PHETA2 EXTL3 BTRC CDH1 POLR3D TMEM62 OSGIN1 XPA LCN2 GNA11 TM9SF2 GINS1 MUC5B ARFIP2 EPS8L1 KCNJ2 TBC1D8B FCSK TEAD1 PALLD XRCC4 CHST9 RAB34 USP53 HSD17B2 PBX1 SOX4 BCAT2 SLC22A23 DLG3 SMURF1 PIP RAI1 PELO SLPI SZT2 VMP1 CMBL BCL2L14 PPP1R9A BOK PRDX5 RHBDL2 CD24 PHLPP1 SRD5A3 NAV2 PPP1R3E NUP35 PHYH CAMSAP3 NFIC P4HTM MEIS1 TNFRSF11A MTUS1 CKMT1A LGR4 CTNNA1 LIF ICMT DUSP4 CAV2 DLG5 PODXL SERPINB11 MAPK3 EPN3 CAPN5 OPLAH SPTLC3 PWWP2A SERINC5 SCMH1 RAD9A KRTCAP3 CXADR IFITM1 FOXA2 PLA2G1B KIF13A SMARCAD1 ABO ST6GALNAC1 CRACR2A CLCA2 MYO1D ADORA2B AGR3 P2RY2 GOLPH3L ANKRA2 ASAP3 PERP ARHGEF38 LIPT2 YAP1 DOK4 YIPF6 KCTD17 KIAA0319L ABHD10 RPRD1A LUZP1 ZNF507 CRYBG3 TCEAL4 RWDD3 MBIP ADH7 CISD1 ABLIM1 TIMM21 PNKD ZNF558 ATP6V0E2 AGRN SPDEF ZNF528 RALGAPA2 MRPL36 BSPRY CD177 BET1 PEX6 SSH3 PLA1A SYPL1 R3HCC1 CDK14 ACAA1 CLINT1 ABCA7 WASL PAPSS1 CUEDC1 B4GALT4 BATF2 BIVM MAGEF1 BAIAP2L1 RNF207 CLCN3 MBOAT1 ZBTB18 MTFR1 ASNS ARMCX3 SLC11A2 TULP3 RTN4IP1 SERPINH1 CANT1 DUSP6 FERMT2 PPM1L EGFR DVL3 NDST1 ATG4A ALDH6A1 DYNLT2B WARS1 CGRRF1 ARHGEF19 GALNT12 PCDH1 ST14 PPP1R13B VAV2 DYNC2I2 AP1G2 CHCHD5 METTL13 GAL3ST2 TMPRSS4 LRRIQ1 PROM2 MARK1 NEBL SLC41A2 SLC9A4 SRPRB ACTR8 FNDC3B DCBLD1 PLA2G4C GCNT2 ARHGAP24 NFIB CA12 JUP CISH PCDH10 PPP4R1 CHL1 ZNF587 PLCH2 SORBS3 LRRC59 MICALL2 SLC31A1 SPINT1 CACNA2D1 SLC2A10 KDR ANTXR1 TMEM26 F5 GLIS3 MBD5 RUNDC1 NAPRT CEP70 GOLGA2 MICALL1 MAPK13 DOCK9 FZD8 RETREG1 MAP9 ATP9A ECHS1 MTURN KLHL7 GK5 ZNF165 ALDH1A1 ING4 NMD3 CHP1 RPAP1 DMAC2L WDR24 DAG1 BAMBI ARHGEF28 BACE2 CASK VMO1 OPHN1 SEC16A COMMD10 MUC15 AKR1C1 GNL1 CCDC149 ATP7B ADGRV1 PRKCA PGAP6 ITM2C PRDX2 IRS2 FAM3C ZNF664 MUC1 SIPA1L2 LRPAP1 RBBP9 ZBTB42 NCDN TNS2 TMEM256 CEMIP2 COG7 MMP15 ZBTB20 THEM6 DHTKD1 TBC1D17 TRMT2B ZNF532 PAX9 TOX3 CAPN13 S100A14 THRA EI24 HSD17B8 EMP2 SLC13A2 WBP1 CPOX EHHADH SMARCA1 CEBPD BAIAP2 NECTIN2 DAB2IP F11R IGF1R HES4 ZNF195 NHS COG5 AQP5 ALDH7A1 TMEM9 PFN2 PGM3 TMEM150C STARD10 NDRG2 TRAF4 PALS1 NFIA GDPD5 FABP5 TSPAN3 VTCN1 CARMIL1 SH3BGRL2 GALNT6 GOLGA5 GBE1 SCGB3A2 COQ10B EMG1 SOX2 SERPINE2 HSCB ALCAM ID1 FBXL20 PIK3R3 PTPRK MAP2K6 GRTP1 ARHGAP35 PGAP4 GSTM3 SELENOI CRY2 EGR1 PLXNB2 ADM CD9 NLRX1 FKBP11 RPE MAGI1 LRRC26 HERC6 MPPE1 PARP3 RNF180 SLC39A7 ARRDC1 COG6 PLPP6 BCAM TCEAL9 PON3 IRS1 F3 SLC35B2 TJP1 C2 PCDH7 NHERF1 TMEM107 FMO2 CDC42BPG LTBR SCNN1G SLC12A2 DMAC1 KCNMA1 SLFN5 PLPP2 SLITRK6 PRSS16 SEPTIN10 GFUS FAM149B1 BBS4 WFDC2 AGAP1 S100P IL20RA CHMP4C TSC22D1 GPT2 ARL2 SPINT2 ITPRID2 SLCO1A2 TENT5A DVL1 ARFIP1 PRKAB1 MAP4K3 ADGRL2 LRIG1 RAB40C GASK1B SLC35A1 CYP4F12 DDIT3 TC2N EPS8L2 ADRB2 TRPV4 NR2F2 SOX9 SLC22A31 DCP1B DENND2B PPDPF SETD1A SURF2 TRPM4 GOLM1 TTI2 CMTM8 SPTBN1 SEMA3F TBC1D16 RIOX2 BCAS1 RIPK4 AFAP1 SLC25A13 HBB SPIN1 AP1S1 BICDL2 CLDN10 FLNB SLC39A11 SFTPB BIK ZFPL1 CILK1 ABCA3 MYCL GRAMD1C NFE2L3 SEC22A CUL7 IFT80 SLC10A7 PKIB SH3YL1 ENDOD1 MTRR HMBS SDR16C5 VARS2 OVOL2 SERPING1 LRATD2 SLC25A25 LAMC2 NSUN5 CYSTM1 FARS2 SLFN13 RBM47 IRF6 CHP2 TJP2 RUSC1 RAI14 WLS SH3RF2 PLCB4 PLEK2 NBEA EXT1 MYO1C CEP89 SEC24D P3H4 ZDHHC13 PSMG4 BMP3 PAWR TSPAN1 PTPN13 NET1 SCAF1 HIBCH PDXDC1 DEGS2 ATN1 POF1B CLDN3 POLR1C GLUL CSF3 TMPRSS2 CDCA7L ZNF593 FRK ST3GAL4 LAPTM4A FNTB ERLIN1 FBH1 RBPMS ECI1 KIAA1671 ELF5 DSTN KAT8 ASPHD2 ELAPOR2 ARHGEF9 HACL2 NANS ADCY6 FAM174A DRC9 GBA2 PTGS2 LZTFL1 ATAD2 CFH ASL EMC2 VASN DAPK3 PICK1 IL17RC PPL AKAP1 GNE NDUFA7 AQP3 AVPI1 CRIP2 GPD1L VLDLR NTPCR FAM114A1 BPIFB1 PTPRZ1 SGCB KCNK1 FBXO28 SFTPD GPR160 SDC1 SYTL1 WWTR1 RHOB ITGB6 STXBP6 GPRC5C AVL9 METTL5 RHBDF1 PSD3 MET COPS7A NCKAP1 DHODH PRSS41 RTKN SERPINB6 LRBA CFAP36 ZMYM2 MYO6 MARCKSL1 ENTPD2 DDR1 TFB1M HS3ST1 NT5C3B MUC16 KIF3B HNF4G ARG2 ZBED5 ANG GAS6 HOOK1 AGR2 RNASE4 SLC37A3 TLCD4 NDFIP2 SLC22A17 TCEA3 CBR4 ANGPTL4 PCGF3 CDS1 CDC42EP4 ATP1B1 PLEKHA6 USP46 FYCO1 EHF VWA2 SIX4 SPATS2L UBE2E3 ZBED1 ARHGEF5 CST6 CTTN MSRB3 KITLG UPK1B KLHDC7A FAM3D CREB3L1 LMCD1 TMC5 CLMN FOXA3 SVIP AASS DNAAF5 CENPB KIFAP3 ADAM28 SDHAF1 IL33 PER2 DOLK PON2 ZDHHC9 UGT8 RSAD2 CCND1 ENAH ARL1 ZNF322 GP2 MYO5B IRX5 MYC ORMDL3 USP20 TES NEO1 CDC14B SCNN1B ANO1 GFRA3 RSPRY1 TUFT1 RFXAP ZNF358 TMTC2 ESRRA UFL1 EPAS1 GPX8 EXOSC8 LLGL2 SLC6A20 IQCE KRT8 GALNT5 A4GALT DNAJA4 PPRC1 MME GKAP1 OAZ2 FOS EYA4 CTNNAL1 MMAB COBL MS4A8 TANC1 UNC13B SYT8 ENC1 MIA3 UCK1 LIMA1 CLDN7 RBFOX2 RHOC TSPAN15 BNIP3 CAMKK1 PGRMC1 RARG KDELR2 CCDC68 MDK IRAK3 BEND5 PKP3 TPD52 ARMCX2 FAN1 SDC4 MUC20 ARFGEF3 BBS2 MID1 MIGA1 RAD51B ACSF2 IER3 SLC34A2 MSI2 FNBP1L MNAT1 PTGFRN GTF2F2 ALDH4A1 GSTZ1 ATP6V1B1 MAPK8IP1 IFT38 CFB SEL1L3 SCNN1A SRBD1 PGAP1 SH2D4A SLC50A1 FUT8 CTNNB1 STOX2 CDCP1 TMF1 OSMR MEGF8 GALNT7 MARVELD2 RORC ALG12 APP TSPYL5 ITGB4 GALE TMEM132A TWF1 CAMK2D UACA TACC2 KLHL8 SPTLC1 NIPSNAP1 THSD4 LRFN4 SCGB1A1 SLC35A3 PRSS8 NFIX FZD6 IFIT1 SLC4A11 ZKSCAN5 GNG12 PLEKHG4B PLEKHG3 TBL2 PABIR1 UNC45A FOXO3 RNF39 LYSMD3 USP28 PRKAA2 EFS TMEM205 SCYL3 DYNC1LI2 SLC75A1 ATP8B1 SLC19A2 TNFRSF12A ROBO1 SNAPC1 GRHL2 FICD STAP2 GMDS CACFD1 RARRES1 DNM2 SLC16A11 SLC35C1 LYRM1 PTGR2 TMED3 MGST1 SECTM1 TNFRSF19 SOBP CRACR2B DPCD FASN FXYD3 NYNRIN PALM ERRFI1 TSPAN12 ITGA3 ARHGAP1 RBMS3 PGM1 BOD1 TMEM38B YDJC MCTP2 CA8 ARHGAP23 SPIRE2 PLEKHS1 PGM2L1 DTX2 YIPF3 MVK ANKRD6 BAD TMEM263 TXNDC5 RRAS2 GMPPB SLC22A4 CLDN23 ZER1 PPME1 GEMIN8 BAZ2B TMEM98 TNFSF10 WDR45B CHPF YBX3 VANGL1 SCP2 INSR HSPB1 CARNMT1 CLIC6 MYO5C REPS2 ESRP1 SLC30A2 IFT43 TSPAN13 ASPH PROM1 GJB1 KAZN VWA5A BRPF3 ACVR1 MPZL3 CTSF FXR2 GCHFR PTPRF TMC4 TRPM6 CREB3L4 PEX13 SLC15A2 FAM171A1 RGS12 CCDC186 GGACT PTPRN2 WDR59 GOLGB1 CTDSPL ZNF219 CCDC181 SLC39A13 SMAD1 GPX2 FAM107A ME1 KCTD15 PRR15L TTC9 AGAP3 GALNT3 RASSF7 HDLBP ERBB3 SMIM22 TINAGL1 POP7 ZDHHC2 CXCL17 XYLT2 NEDD4L ELF3 CTNND1 MUC4 WDR6 DOLPP1 C1S FAM13A CETN3 UAP1 NAT1 SGMS2 NHLRC2 ATP13A4 MPST FAT1 S100A16 OAT ARMCX1 ATL2 KDM5B TLE1 S100A9 NUDT12 GSTA3 HUNK LIFR GRB7 STEAP2 CGN ZNF561 ARHGEF12 MLKL XBP1 MYH14 RHOV CDC50B MSLN ZNF750 CDK16 KCNE3 DRAM1 CPD AIFM2 UGP2 SPTBN2 PAM CCSER1 SLC27A2 PYCR1 TBC1D30 SLC35E3 SREBF1 RHBDD3 SLC44A4 LYPD6B PTER TIGD2 CASP7 RNF152 RABAC1 LMF1 BCL2L2 ALDH18A1 ATP2C2 MRPL57 IGF2BP2 MFSD6L B3GNT7 ESRP2 RAB13 MRPL27 PTGFR PPP2R3A LIMK2 TUSC3 ATXN7L3B PLA2G10 SH3BP4 CKB ETFB ICA1 LNX1 RHOBTB3 HOOK2 ECE1 SGSM3 LMO3 GSTM5 LDOC1 UGDH TSKU DOCK1 ACOT13 IFT22 MINDY1 DAAM1 ANXA3 MAP7 MMP7 MAP1LC3A SRGAP1 IDH1 ANK3 TOR1AIP2 TSPAN6 ENTPD5 EFNA5 STEAP4 KCTD3 PCSK6 CCDC34 ADGRA3 PLD2 CBLC KNOP1 IDE PIGQ VILL TFCP2L1 KLHL12 NFXL1 TRPC1 MUC2 MFGE8 SLC35B1 CDK2AP1 CHPF2 FAM111B GPHN MLST8 CELSR1 PIN4 CLU LPAR3 CRIM1 XAF1 HAGH HES1 MINPP1 TRIB1 NR1D1 TMEM106B NANP TSEN34 TANC2 SOCS5 PDZK1IP1 TMEM186 ATP10B STT3A ENKD1 AHCYL2 AFDN EPS8L3 SLC18B1 KLF3 SEMA3C RAP1GAP ZFP36L1 CRB3 FKBP4 NECTIN1 NR3C2 TTC32 B3GALT4 DGCR2 PLEKHA1 PDLIM5 MRTFB NME7 MAFF PEX11B RDH10 ZNF623 EYA1 ATF3 SOCS6 ZBTB7C SLC6A8 RCN1 FOXA1 KRT7 LIPE C1RL MCCC1 CD276 CP SYNJ2 PDLIM1 RASL11A MSRB2 PLXNB1 PARVA ACAD11 ZNF574 SMIM14 YIPF2 SLC35B3 CD2AP OAS1 SLC35E2B GIPC1 HLF SCIN LRIG3 OMA1 PSKH1 PARM1 NUCB2 ZNF496 ARL3 FKBP9 PIGR CMAS PPIC ABCD3 GALNT4 AZGP1 PPP1R13L PTPN3 PLS3 MED8 RSBN1L FASTK PLS1 EPHX3 PSEN1 ITGB8 CSE1L CC2D1A C2CD2 KLF5 RAB3D FARP1 NHSL3 DNMBP SERINC2 TSPAN8 ADGRF5 CDC42BPA HP ELMO3 RASSF9

Column: JEM_20230707_TableS5.xlsx-T1P-T1P
Genes (1710): TGFB2 NIPSNAP2 RBM43 VTCN1 CNN3 USP53 NAV2 ACBD3 TNNC1 CEACAM6 HOOK2 POMGNT1 DHCR24 CFL2 SMARCD3 RRAS2 FOXA2 IL6ST WNT3 EIF4G1 MYL9 FBLN5 RFC1 CDK16 DCAF8 GGH SCNN1B ZNF16 RAB11B IL13RA1 B4GALNT3 LRCH1 CFAP20 TNS3 UBL3 CDC50A MTA1 PLPP1 ADRB1 EXPH5 PPM1K LGALS3BP BCR CDK14 STON2 VAMP8 SOX6 SNX30 CAV1 ST6GALNAC3 WIPF2 ATP2C1 SPATA20 HPCAL1 GOLGA2 TMEM161B RALBP1 ANG C1GALT1C1 CSAD BRD3 TMEM43 IFIT1 CCDC50 ZDHHC2 ALDH1A1 TRNP1 ZNF277 DGAT2 RHOC ETFB TACC2 TPD52 POP7 VPS50 SLC22A5 MBNL2 MYO1B RBBP8 TPM1 TSEN34 SKA2 FZD5 DNAJB4 IFT81 PRSS35 MPP7 TSPAN13 TMEM63B SFXN3 NKTR CYS1 TMEM123 ANXA3 ELF3 SLC15A2 ABI2 ADGRF5 SPRED1 GALK1 TINAGL1 CAPS PTPRK CLIC2 PPP1R16A PEX2 CST6 NPC1 RILPL1 TSPAN5 ZHX3 NACC2 COL12A1 ADH5 ENPP5 CDH16 EXTL2 LPCAT3 ECHDC3 TACSTD2 CNTNAP1 DSTN CD2AP UQCC5 PACSIN2 UNC5CL RAB2A TRPM4 SPTLC2 GK5 CRLS1 FGF12 KLF5 IGIP SIPA1L1 TUBGCP4 PTK7 ARL1 RDX DSEL MSRB2 TBL1X CALD1 DAPK1 EPB41L4A HLF TRIP11 HS3ST5 GRHPR IL20RA TMEM260 TTPAL CDH13 TNS1 TSTD1 DDAH1 KIFC3 NUPR1 CTDSP2 CCDC126 LMTK1 PTPRF GINM1 DOCK4 SPECC1L BCAT1 KLHL22 NQO1 PHYH FOXO3 PDZK1IP1 CYTH2 UNC45A MTX3 RAB15 CDC50B GRB10 TRIM2 CHRD SORBS3 CCDC68 ZFYVE1 TFPI FARP1 ALCAM SOWAHC TRIM29 TMEM205 TCEAL4 CHMP5 ALS2CL HEBP1 ABL2 CFH TMTC2 MRPS6 DCDC2 GSR CNOT12 BICD1 OAT MFGE8 TMEM87B NHSL1 TMEM9 FGFR2 BBIP1 LARP4B B3GALNT1 TECR PON3 DDX47 CUL7 RHOF MYO5C NKX2-1 TMC4 PARVA IFNGR2 CREBL2 CD24 TMBIM1 ARHGEF18 TJP2 PLA2R1 BTBD7 DCBLD2 XPC SEPTIN10 PHLDA1 MTMR1 KLHL32 LMTK2 PLS1 TMEM98 PTK2 GTF2I PDGFA DAAM2 ID1 STRN3 ZNF512B MOCOS CTNND1 KLHL27 RNPC3 SERPINI1 MAP2 ENTREP2 TIMP2 ZNF260 HES1 COL4A4 GIPC1 RNF170 BBS4 SH3RF1 ZFAND1 SLC20A2 SEMA3C TFDP2 LZTS2 ESAM IRX1 SACM1L DEFB1 AARD CD244 BACE2 PARP1 MUC20 PNPLA2 MBIP MRPL19 ATP1B1 STARD7 WNT9A TMEM65 CADPS2 SKP2 PEX10 LPCAT1 PDE5A FBXW2 PSKH1 MSMO1 ARSJ DAAM1 IRF6 FGD6 TUBG1 PTPRQ GRAMD2B KDM5B ICMT TMEM245 ANKRD1 CUEDC1 CHPF ZNF711 CGN DOCK5 P2RY2 ZNF740 STARD13 ZNF219 STXBP6 SSPN POMT1 CMTR1 PTPN13 CFB KIF21A EML1 EZH1 CTSO ADGRL2 PCBD1 SPTSSA PPIC ARFGEF3 SMIM22 THAP5 TMEM80 FHL1 HYAL2 ZDHHC7 GPC1 PCBP4 NDN CARMIL1 SLC26A5 KLC4 FILIP1 PTAR1 HFE SLC5A3 MSRB3 DRC11 UBTD1 RAB3IP IGF2BP2 RASSF9 SLC12A9 PPP4R1 TSPAN7 FAT1 PHLPP2 TSPAN8 SREBF2 RCAN3 ADIRF TPR MAP4 MYO10 LLGL2 SACK1E MYL6 NFIX POR GBE1 SLC75A1 ABCA2 ING4 PFKM BAIAP2L1 TSPAN4 KCNRG CETN3 STK3 FOXO4 NPEPPS ERGIC1 MTARC2 ATP8B1 HMGN3 FKTN CAMSAP2 COL4A5 KIDINS220 AFDN CRYBG3 ST14 CTTNBP2NL CTSF SH3RF2 GOLGB1 EBPL ABHD2 PHACTR2 PFN2 ATRN CTTN FADS3 ZNF579 EPN2 PRKCI MYO1D NRG1 FRAS1 SCEL TMEM191C RCAN2 RASD1 MGST1 TCEAL9 LY6E LENG8 RYK PTH1R MAL2 NCKAP1 PDPN ZDHHC16 YES1 PPP1R13L LRCH2 ULK1 ADRB2 CTDSPL RAB40C CISD1 CABLES1 DPP8 FRMD3 DLG1 PTN MYO9A MSANTD3 POLD2 KPNA3 RTKN2 SEMA3F TRNT1 DAG1 WWC2 TMT1A LMF1 CXADR CDON NRP1 ANKRD29 RAB11FIP1 SYNPO UBE2E3 TM7SF2 MCRIP1 NCOR2 CNTROB PDLIM5 LAMC2 ID4 MS4A15 GPD1L PTPRM SLK ZC3H12C RNF19A ZC3H14 DCAF6 CDC42EP1 HDDC3 HRCT1 SEPTIN8 HDAC7 ARHGAP23 ARRDC3 PLA2G4B PTPN1 N4BP2L1 TTI1 SH2B1 DBP MYOF ATP13A4 PRR5L NEBL PLCE1 SPSB3 EPS8L2 CD151 HSDL1 TM9SF2 CAPN2 GNE VAMP2 PHLDA3 EPPK1 HTRA1 TMED4 MALSU1 PLEKHG4B THRA TPGS2 TSPAN3 PLXNB1 GASK1B MTFR1L AGL TTC19 CLTB MPP3 CSE1L MOSPD1 IRX2 SLC44A3 VARS2 ASB1 ANKLE2 MARVELD2 UXS1 DAB2IP HINT3 MACC1 WASL CAVIN2 ZNF322 PDCD4 ANKRD50 GPRC5A STARD10 UNC13B BPNT1 WWC1 EFNA1 DSG2 COL4A6 ENPP4 HSPB1 PTTG1IP CDKN2B CASKIN2 HPN CMTR2 FGF9 SLC22A23 TANC1 MATN3 APLP1 CDC42BPB ZFYVE9 BCL9L STBD1 WDR35 INO80C FAAH2 VEPH1 RETREG1 MICAL2 CHD6 SPOCK2 CGNL1 ITPRID2 TUBB6 ABLIM3 NAP1L3 CLPX SIK2 TRAK1 FYCO1 PELI2 SERPINB6 BDNF MYRF DEPTOR NUDCD1 WNT7A CLCC1 TOM1L1 PLA2G1B DESI2 WASF3 SH3GL3 ESRP2 IRAK1BP1 QKI THEM6 MYO6 DUSP14 SMARCA4 PARD6B PER3 GRK3 P4HTM DOCK7 TLE2 BTG3 NFAT5 DAPK2 ZNF211 AQP1 CAVIN1 CCDC186 IFT57 ZDHHC4 KIAA1191 CRB3 RASAL2 TIMM21 TRIO CCN2 TP53BP2 DAGLB RELL1 SLC26A2 SAMD4A DUSP1 NRP2 AGAP3 LPP ID3 TMOD1 FSTL1 SGMS1 TYW3 CTBP2 ZBED3 ZNF362 HEG1 PWP2 DGCR2 LARGE1 GRAMD2A BCL2L1 SCNN1G LMO3 COL4A1 BLVRB IFT80 ZHX1 SLC12A4 ALDH2 GDPD5 NINL VEZT WFS1 OCLN YIPF6 MAGED2 EFEMP2 ITGB6 ETNK1 COMMD2 PPP1R35 NCKAP5L FKRP ERMP1 CLU DTX4 CDCP1 NKD2 PDP2 TMOD3 FAH PKDCC SLC39A13 CHMP4C DMD MIGA1 S100A6 COL4A3 RIC8A DTD2 SYNC ZKSCAN1 FAM234B RAB5B SLC37A3 NIPAL3 TES PAM INPPL1 BMP4 ERICH2 OXR1 NDFIP2 MCFD2 SHISAL1 NHERF2 BIVM PRKCE ZNF664 MECOM NFE2L1 KIAA0319L UTRN NHSL3 SSX2IP KLF15 HS3ST3A1 SH3GLB2 MST1R SCD5 TNRC18 FKBP9 PLAGL1 MANBAL UPF1 MAP3K5 COL5A1 DEGS1 CDKN1C HECW2 KCTD21 KANK2 INMT DENND3 AIG1 PKP3 CEMIP2 TMEM106C ZC3H6 TUFT1 NHLRC2 MFHAS1 NPR2 GSTM4 SOX4 BRF2 VAPB ZBTB5 DHRS3 IFFO2 NIBAN2 HSPB8 ZBTB4 ACSS2 MARVELD3 TMEM14A PDCD6IP ARHGAP35 MOCS2 SNX31 DUSP22 JAG1 ESRP1 FCGRT PLXNA1 MYZAP CMTM8 COPZ2 RARG GPM6A MRTFB BTC LRPAP1 ASAP2 SULF1 PXDN ME1 GSE1 ANKZF1 SEMA3B LAPTM4A INSR PARP2 SESN1 GPS1 ACKR3 CTPS2 ABCD3 EMP2 AGER ANK3 TSPAN15 ZBTB24 GOLPH3L NEO1 PBX2 XPA SH3GL2 CHMP3 SYNE2 CLIC5 RIN2 F11R PLXNB2 CMTM4 GSN FTO RAB11FIP2 BACE1 SPNS2 OTUD7B MID1 RASSF8 METTL3 TTC33 TNFRSF12A MRM2 PDK4 LMBRD1 AQP4 ARHGEF12 PDLIM1 MTUS1 PIGC PTGFRN ARHGAP44 GJB3 HSPA12A SYDE2 PLPP2 EPS8L1 PRKCZ PGRMC1 NOXA1 CDH1 ERBB3 ARHGAP21 BCAM ANO6 TLCD4 MON1A PIGK HLTF F2RL1 CYP11A1 LIMS2 DMTN SNX21 SERPING1 ELOVL1 RPH3AL SEC14L4 SPRYD7 AP1S3 FER SGCE ERBB2 SEMA3E CD9 SHROOM3 KIF13A STXBP1 NT5E ATP9A HTATIP2 CDK6 PRR15L VPS52 IL1RN SEC63 TRAF4 UNC13D PLEKHA1 SBSPON CNKSR1 ADCY9 SH3YL1 DPYSL2 POP5 ANKS1A TRIQK FERMT2 EFEMP1 C1S PCMTD1 SGMS2 LDOC1 ARHGAP24 NR2F6 RAB11FIP3 FNDC3A RETSAT F3 CRELD1 PATJ TMEM25 ABI3BP SRD5A3 HSBP1L1 DUSP3 ZBTB47 SH2D4A SLC17A5 ANOS1 APP CERCAM PAWR SHH RDH14 PLOD2 MAGI1 HEATR5A DSP RND3 DDR1 SLC35A3 CLASP1 SEPHS1 ZXDC SPAG1 AUH PALS1 DPP6 PPL CSRP1 PRPSAP1 ITGA3 OSBPL9 ELAPOR2 TOR1AIP2 NPC2 MTCH1 NLN FAM174A UFSP2 FRYL ICAM1 KIF1C RNF141 SCNN1A GATA6 POLI LRP10 CYSTM1 CDC14B DCXR CLIP4 REPS2 SFTPD CADM1 MPZL2 BMPR1A ARMCX1 PTPRU YAP1 EVPL STAM SORBS2 SYT15 GET4 ANKRD6 SLC48A1 UPF3A CALCOCO1 ADCY6 PEAK1 ITGB5 PRAF2 CD47 EPHX2 USP39 SELENBP1 ATXN1L MAGED1 ARHGAP5 CCDC107 PPP2CB GRK5 ATP11A EXOG B3GLCT ADAMTS2 SPRY2 FHOD1 BCL2L2 SOCS2 AQP5 RAB17 ZNF185 MORC2 SCRIB LAMA3 BMI1 BMPR2 PSEN2 TNK1 PRUNE2 BAIAP2 GAS6 ERRFI1 ASPH MYH14 NQO2 GCNT2 NFYB B4GAT1 TTLL7 SPINT2 CDC42EP4 MORC4 SCRN1 TST RMND5B RASSF7 BAD JPH1 ARHGEF10 JUP SDC4 PLEKHA5 ITPR3 CNTN6 FDPS JDP2 NFIA CDK2 EPCAM SLC34A2 GNAQ SEC14L2 CRK RIPK4 GUCY1A2 STN1 NEDD9 AGRN NDRG1 TMEM45B KCTD2 RMDN1 RIMKLB ACVR2A MRPL43 SLC35A1 MINDY2 ARHGAP31 FAM167A LAMC1 NME7 GLIS2 DTWD1 SCUBE2 TADA2A NBL1 LHPP PAPSS2 SMAD5 NLGN1 MRS2 EXT2 LZTR1 SYBU TEAD1 TMEM97 PCDH1 EGFR LPIN2 KLF7 ASB7 SPPL3 SORBS1 SERINC2 NRBP2 FAM3A KIAA1958 HOMER1 CCND1 PTCH1 SLC44A2 USP54 ISOC1 TMEM42 LCAT SDC1 FAM219B AKR1C1 VPS13A OAZ2 RAPH1 TBC1D2 HINT2 ZDHHC9 LTBR PTOV1 ERCC5 UROD BFAR GALNT5 HMGCL CEP85 ZC3H7B EID1 S100A16 CLDN7 FZD6 PWWP2B ZFHX3 SEL1L KDM4A MTRR ZNF608 SVIP ACAD10 WDR6 FDFT1 ENTREP1 TMTC3 NDNF WWP2 KIAA1217 GNA11 CACNA2D1 BOK CCDC149 PIAS4 PIEZO1 AGR3 DAPK3 EVC LTBP4 CDC42BPG UBL7 TJP1 SEMA6D CRIP2 LMOD1 ADGRG6 DLC1 NFIC LRRC8A SGSM2 TNFRSF8 TBC1D16 SYNJ2BP TAX1BP3 LRSAM1 LTBP3 BAG4 FMO2 NPDC1 ASAH1 NFIB DHX32 NIM1K HAGH CSRNP3 S100A13 THSD4 PHLDB2 TIGD5 NAB2 NPNT EPHB3 CAD EXT1 GNAI1 EPAS1 SLC39A8 ARMCX3 DIP2C MAOA RAI14 ST3GAL5 TGFBR3 MAP3K6 SLC1A1 KDSR DDT VASN HMG20B SNX33 MAP9 TMSB15B RSAD2 KLHL9 HSDL2 HSD11B2 NSUN5 SHANK2 MAP4K3 COBLL1 TPM2 ARC CRYAB ZC2HC1A IP6K2 HACD2 PTGR3 CAV2 LMO7 ATF6 SLC6A4 EFNA5 STAMBP RHBDF1 INSIG2 YPEL3 GALNT18 IRX5 RORC MAGEF1 FBF1 SMIM13 TRMT1L TIMP3 UNC119B FXYD3 CLDN4 CDK17 PKP2 TMX2 MRPL13 MYO5B TAB1 KRT7 DDX60 CACNB3 SPRY1 NDUFAF7 PERP AJUBA BAG3 AXIN2 PDZD2 CLEC16A ALDH3B1 WTIP DOK4 PANK1 MRPL14 PBX3 DLG5 CANT1 CLDN18 GABRE SLC24A3 CDC42BPA NISCH APBB2 PLS3 FRY TSC2 MUL1 ARPC1A EPHX1 RHBDD3 SYPL1 FLVCR2 NECTIN3 GRHL2 CEP70 HYI PCGF3 PLCD1 CRYZ CHKA ARV1 NBEAL1 MAPK13 CCDC92 TRIM16 RAB31 MSH6 SMARCA1 DOCK1 ITGA2 FGFBP1 TEF YWHAE TMEM139 AOX1 IFT88 PLEKHB1 AMOTL2 ATG14 PPP2R5A ARHGEF9 DECR1 ZNF704 CRTAP CLSTN1 ATN1 GNAZ ERVMER34-1 MALL TAOK2 EI24 TCFL5 RAB25 PARP3 KRABD2 VCL RNF128 SGCB TMEM129 ZNF827 GARRE1 DNAAF5 PBLD FAXDC2 PIAS2 DVL1 ABCA3 SYTL1 SLC6A14 ACVR2B ITFG1 FAM199X RBSN GAB1 REEP3 ATXN2 SACK1H SHB ERLIN2 PLLP AASS SASH1 PRSS8 PKD2 MCCC1 CD55 DNAJB2 CES1 SUN1 CTNNB1 SFTPC ACAA2 ECE1 CKAP4 SFTPB WWTR1 MCPH1 KAT8 HS2ST1 PIK3IP1 TENT5B CRY2 ARHGEF17 FAM3C PHACTR1 ITGB4 CCDC30 PALM CLIC3 TMPRSS3 KIFC2 ACOT9 DYNLT3 FBXO3 MCU SIPA1L3 MXI1 YIPF3 RAC3 PTER GNG12 BICDL2 HSPG2 PON2 KANK3 ICAM4 ACACA INF2 PM20D2 ARHGEF26 PROSER2 TMPRSS2 FADS2 ZNF385B MFSD8 BEND7 ZFTRAF1 SERPINH1 CCBE1 SLC35F5 ITLN1 SLC44A1 SERINC5 AKT1S1 RNASE4 PCGF2 SNX4 RAB6A CRYL1 KCTD9 HOPX DST MTURN RGS5 TSPAN12 RRAS BCAR1 RHOBTB3 FBXO21 WWC3 TACR1 SERINC3 HACL2 SWT1 RNF207 CRACDL NECTIN2 PAIP1 NIPA1 BAG5 COPS7A FASN EVI5 HDAC2 TWSG1 CEP20 KHDRBS3 CCDC51 NTHL1 OGFOD1 EMC2 RAB34 TTC7B TEAD4 WFDC2 CUX1 NUDT12 RHOD ARMCX2 KLHL7 LRP11 GPRC5C BCKDHB CDCA7L CP TLE5 PICK1 CRADD ITGA9 SELENOI NTN4 NDST1 FAM135A USP40 CST3 CBX7 IRX3 KLF9 TMEM125 TRIP6 TNPO2 SH2D3A EPB41L5 SOCS5 MKLN1 RCN1 RBMS3 STX7 SECISBP2L PLEKHH3 TCAIM ZNF395 ANKRD40 GALNT3 ANKRD33B RAPGEF2 NLRX1 STON1 PCDH20 CD164L2 HCFC1R1 NDUFAF4 ITGAV RSPRY1 SOBP PTPN21 CTNNAL1 LIMCH1 CTNNA1 MFN1 ABHD4 TRMT61A FZD8 SMG9 SLC25A4 C1R DOCK9 ASPSCR1 HSD17B8 GPC4 IFT38 RUNX1T1 AKTIP CCN1 CA11 IGF1R NR2F2 TMEM259 NDST3 FILIP1L MAGI3 ARHGEF5 LRP6 BNIP3 IFT74 AP5S1 SMAD4 RRBP1 ACOT2 PPP1R37 FRMD4A FOXA1 GLCE MISP SLC37A1 ARHGAP29 HOOK1 AMT GGCX COL8A1 KRT19 SBDS TIMMDC1 NOX5 GRB7 ZBTB16 LIPH DYNC1I2 RAB23 FAM234A PGAP4 ADGRA3 BEX4 CPED1 FSTL3 CXXC5 SMURF1 NSG1 CEP104 GSTM5 PXDC1 FLNB TNFAIP1 MPRIP PMEPA1 PTMS PTPN3 CDR2 DLEC1 CLDN3 PPP1R26 POGLUT1 PDLIM2 STX12 RIOX2 TRAM2 YEATS2 ZNF512 SLC40A1 FAN1 MYLIP QSOX1 ANKRD46 FAM177A1 NCKAP5 PLCD3 ROR1 TTC39A FZD4 FGF1 TMEM115 PCMTD2 LRIG1 ZNF532 GRAMD4 SPTBN1 ZNF462 SIL1 MFN2 SHTN1 SHROOM2 S100A14 ZBED2 PEBP4 KLHDC2 ZNRF3 ACVR1 IGFBP7 DBN1 SLC9A1 RNF145 FAM13A PARD3 PIAS1 EHD1 GJA1 KRT8 VEGFA BEX3 EHD2 SCARB2 RBFOX2 MBTPS2 COBL LAMA5 SLC22A31 NGRN LAMB2 EVA1A ILK HAUS1 PMM1 DIXDC1 P4HA2 DROSHA NECTIN1 TRIOBP PCYOX1 CDIPT GOLM1 PPP1R9A SSH3 DYNC1LI2 ZNF268 RBMS2 OMA1 OSBPL1A PEX1 RASSF6 PIAS3 PTPN14 FNBP1L ACAD11 STK35 ABCB6 SNX25 RABGAP1 KRT18 MUC1 GABARAPL1 COQ9 FGFR3 NIPSNAP1 MGAT3 EMC1 GPR101 TBC1D8B LRRC1 CPNE3 SMAD9 SPINT1 HLCS MGAT4B DCAF16 KIFAP3 CLOCK ATOSA INPP5K NXN OVOL2 RTL6 ROGDI RPRD1A PRDX2 MLPH ZBTB20 MYO1C KIFBP PHKB LSR BTBD3 ERLIN1 FAM110B B3GNT2 FAM228B UBE2H ZNF605 TRIP10 SPARC AKAP1 WLS ARHGAP12 WWP1 MEGF8 CCND2 COL4A2 WIZ RBPMS IL1R1 IGFBP5 AK3 SNX24 LNX2 FLRT2 SEMA5A PTGR1 SPTAN1 IRS1 EPM2AIP1 ST3GAL4 CELSR1 MAP7 KMT5B GET1 ATG9A FXR2 PPP2R3A ARHGEF28 PARD3B TSHZ1 FLRT3 SEC62 HDAC11 CLIP1 PEF1 ICOSLG BRD8 ABCA1 RABAC1 ZNF282 PIP5K1B CCDC6 NID2 APBB1 LMO4 APC IFRD2 NEDD4L ELMO3 LANCL1 RUSC2
